Paper: PMC12045072
Source: Rummagene, which extracts columns of genes from supplementary tables. Genes are given as human symbols even where the study used another organism, and not in the table's order.

Column: v1.xml-Table_1-Gene
Genes (5): ASXL1, ATRX, DNMT3A, TERT, ZRSR2

Column: v1.xml-Table_2-Gene
Genes (16): AURKA, CDKN1B, CENPA, CSF1R, CTLA4, EIF1AX, ELF3, H3C1, H3C4, MSI1, MYC, MYCL, RARA, SMAD2, SOX17, STAT5B
